Gene lists read by software from the paper's tables and supplementary files (Rummagene). Names were converted to human gene symbols, whatever the organism studied; row order is not kept.

Genes (5): IL10 IL4 IL6 IL17A IL2
Column: 12890_2020_Article_1226.nxml--Unnamed_0
Caption: levels among DM patients with A/SIP (n = 17), those with CIP (n = **2**)  Cytokine levels of the DM-ILD patients and healthy controlsIL-2IL-4IL-6IL-10TNF-αIFN-γIL-17AS100A8/A9

Paper: PMC7368671
